Paper: PMC2575534 (part 2 of 3)
Gene lists read by software from the paper's tables and supplementary files (Rummagene). Names were converted to human gene symbols, whatever the organism studied; row order is not kept.

Column: bcr2120-S3.xls-8h_H2O2-Gene_Name
Genes (862): ABCB6, ABCC1, ABCC2, ABCC3, ABCC4, ABCG1, ABHD4, ACTA2, ACTG2, ADCY1, ADCY6, ADCY9, ADD3, ADPRM, AEN, AKAP5, AKIRIN2, AKR1B1, AKR1B10, AKR1C1, AKR1C2, AKR1C3, ALAD, ALDH1A3, ALDH3A1, ALDH6A1, ANGEL2, ANKEF1, ANKMY2, ANKRA2, ANKRD10, ANKRD11, ANKRD26, ANKRD6, ANP32E, ANXA3, APP, APTX, AQP3, AR, ARAP2, AREG, ARHGAP11A, ARHGAP19, ARL15, ARMC9, ARMCX5, ARRB1, ASB6, ASB7, ASNS, ASPH, ASPM, ASTN2, ATF2, ATF3, ATP2A3, ATP2B4, ATXN1, AURKA, AURKB, BACH1, BARD1, BATF, BAX, BBS1, BBX, BCL11B, BCL2, BCL2L13, BCL6, BDH1, BDH2, BIRC5, BLCAP, BLNK, BNIP3L, BPGM, BRCA1, BRD2, BRF2, BRIP1, BTG2, BUB1, BUB1B, BYSL, C3orf52, CAB39L, CACNB3, CALD1, CALML5, CAMK2N1, CAPN2, CARF, CARS1, CASP8, CBR3, CCN1, CCN2, CCNA2, CCNB1, CCNB2, CCNE1, CCNF, CD44, CD55, CDC20, CDC25B, CDC25C, CDC27, CDC42EP3, CDC7, CDCA3, CDCA8, CDH18, CDK5RAP2, CDK7, CDKAL1, CDKL3, CDKN1A, CDKN2C, CDKN3, CEBPB, CEBPD, CEBPG, CEMIP2, CENPA, CENPC, CENPE, CENPF, CENPI, CEP170, CEP55, CERK, CES2, CHEK1, CHMP1B, CHN1, CHPT1, CIT, CLBA1, CLCF1, CLDN1, CLDN4, CLDN9, CLEC7A, CLMN, CLN8, COA7, COL5A1, COLEC12, COQ8A, COTL1, CPM, CREM, CRIM1, CRISPLD2, CSAD, CSNK1A1, CSNK1E, CSNK2A2, CSRP1, CTDSPL, CTNND2, CUTC, CXCL12, CXCR4, CYFIP2, CYP1A1, CYP1B1, CYP2J2, CYP4F11, DAB2, DAPK3, DBP, DCPH1, DCTD, DDI2, DDIT3, DDIT4, DDX17, DDX21, DDX28, DEPDC1, DESI2, DGUOK, DIAPH2, DIDO1, DIO2, DIP2C, DKK1, DLGAP5, DLX2, DNA2, DNAJB4, DNAJB6, DNTTIP2, DOHH, DPH2, DPYSL2, DSCAM, DSN1, DTL, DTNA, DUSP1, DUSP11, DUSP14, DUSP3, DUSP4, DUSP5, DZIP3, E2F8, ECT2, EDN1, EFEMP1, EFHC1, EFNA3, EFNB3, EGR1, EGR3, EHF, EHHADH, EIF1, ELAPOR1, ELF5, ELL2, ELL3, ELOVL2, EMP1, ENC1, EPAS1, EPB41L1, EPB41L2, EPHA2, EPHB3, EPPK1, EPS8L2, ERBB4, ERCC8, ESPL1, ESR1, ETNK1, ETS2, ETV5, EVL, F11R, F2RL1, FA2H, FADS3, FAM168A, FAM216A, FAM86B1, FANCA, FANCL, FAS, FASTKD2, FBXL18, FDXR, FECH, FEM1B, FERMT1, FERRY3, FGF13, FHL2, FJX1, FLRT3, FLVCR2, FNDC3B, FOSL1, FOXM1, FOXN3, FSTL3, FTH1, FTO, FUBP1, FUT8, FXYD3, FZD5, GABARAPL1, GADD45A, GADD45B, GADD45G, GAL, GALNT12, GAN, GAREM1, GAS2L1, GBE1, GCA, GCFC2, GCLC, GCLM, GDF15, GFRA1, GHR, GJA1, GLCE, GLS, GLS2, GLUD2, GMFB, GOSR2, GPATCH2L, GPER1, GPR87, GPRC5A, GPSM2, GRAMD2B, GRB14, GREB1, GTF2B, GTF2H1, GTPBP4, GTSE1, GULP1, GYG2, H1-0, H1-10, H2AC11, H2AC6, H2AJ, H2BC5, H3C10, H4C14, HDAC4, HEY1, HEY2, HIP1, HLTF, HMGB2, HMMR, HMOX1, HNRNPA3, HNRNPD, HNRNPUL2, HOXC6, HS2ST1, HSD17B11, HSPB8, HTATIP2, ID3, IDS, IER2, IER3, IER5, IFNGR1, IFT74, IFT81, IGF1R, IGFBP5, IL15RA, IL1R1, IL6R, INHBB, INPP1, INSIG1, IP6K2, IQSEC1, ISOC1, ITCH, ITPKC, ITPR2, ITPRID2, IVNS1ABP, JADE1, JAG1, JAK2, JUN, JUNB, KAT6B, KCNJ8, KCNMB4, KCNS3, KDM4B, KHDC4, KIAA0586, KIF11, KIF14, KIF15, KIF16B, KIF18A, KIF20A, KIF20B, KIF22, KIF23, KIF2C, KIF4A, KIFC1, KIT, KITLG, KLF4, KLF6, KLF7, KLF9, KLHL18, KLHL21, KRABD4, KRT17, KRT7, LAD1, LAMA3, LAMC1, LARGE1, LDLRAD4, LHX6, LIF, LIMA1, LIMK2, LINS1, LMCD1, LMNB1, LMO3, LRBA, LRFN4, LRP1B, LRP8, LRRC49, LTBP1, LUM, MACF1, MAFF, MAFG, MAK16, MALL, MAN1A1, MAP1B, MAP2K3, MAP2K4, MAP2K6, MAP3K7, MAPK10, MARCKS, MBOAT2, MCAM, MCF2L, MCL1, MDM2, ME1, MECOM, MEF2B, MELK, MFAP3, MGLL, MGRN1, MID1, MIS18BP1, MKI67, MMP16, MNS1, MOCOS, MOCS3, MOSPD1, MPDZ, MPHOSPH9, MPPED2, MPZL2, MSX1, MT1F, MT1H, MT1X, MT2A, MTARC1, MTF1, MTSS1, MTUS1, MUC1, MXD3, MXD4, MYB, MYBL1, MYH10, MYO10, MYO19, MYO1B, MYO1E, MYRIP, NASP, NAV2, NCAM2, NCAPD3, NCAPG2, NCAPH, NDC80, NDRG1, NEB, NECTIN3, NEDD9, NEIL3, NEK2, NFE2L1, NFYA, NHLH2, NIP7, NIPSNAP3B, NKRF, NLE1, NME7, NOLC1, NOP16, NPY1R, NPY5R, NQO1, NR2F2, NR5A2, NREP, NSD2, NUAK1, NUP42, NUSAP1, OGA, OGT, OIP5, OSER1, OSGIN1, OSTM1, OVOL2, P3H2, PAK1IP1, PANX1, PAPSS2, PARP2, PAWR, PBK, PBLD, PBX1, PCDH9, PCDHA6, PCIF1, PCYOX1, PCYT1A, PDCD2, PDCD4, PDE3B, PDE4DIP, PDGFRL, PDLIM5, PDS5A, PDSS1, PDZK1, PEG10, PELO, PFDN4, PGR, PHF11, PHF21A, PHLDA1, PHLDA2, PHLDA3, PI4K2A, PIGA, PIK3R1, PIMREG, PKIA, PKP2, PKP4, PLCB1, PLCB4, PLCE1, PLCH1, PLCL1, PLD1, PLEKHA5, PLK1, PLK2, PLK3, PLK4, PLPP3, PMAIP1, PMEPA1, PMP22, POLE2, POLR1C, POLR3D, PPCDC, PPIF, PPM1H, PPP1R15A, PPP1R3C, PPP2R2A, PPP2R2B, PPP3CA, PPP4R3A, PRC1, PRIM1, PRIM2, PRKAB1, PRKAB2, PRKAG2, PRKDC, PRKX, PRMT2, PRNP, PSIP1, PSRC1, PSTPIP2, PTCH1, PTEN, PTGER2, PTP4A1, PTPRE, PTPRF, PUS1, PUS3, PVR, PXDC1, QKI, RAB11FIP1, RAB26, RAB29, RAB32, RABGGTB, RABL6, RACGAP1, RAD51AP1, RAD54L, RALGPS1, RAP2B, RAPGEF2, RASL11B, RASSF1, RBL2, RBM14, RBMS1, RCAN1, RCN1, RECQL, RECQL4, REEP1, REL, RET, REXO4, RFC4, RGCC, RGS16, RGS20, RGS3, RHBDF2, RHOBTB3, RHOD, RIMS2, RIOK3, RIPK4, RIPPLY3, RIT1, RLN2, RNASE4, RND1, RND3, RNF114, RNF126, RNF19A, RNF19B, RNMT, RPS27L, RRP12, RRS1, RSL1D1, RSRP1, RUNDC3B, RWDD2A, RXYLT1, S100P, SALL2, SAMD4A, SAP30, SAT1, SAXO6, SCG5, SCHIP1, SDC1, SEMA3D, SEMA3F, SEPHS1, SERPINB5, SERPINF1, SESN1, SETMAR, SFN, SFPQ, SGCE, SGK1, SGK3, SH2D3A, SH2D4A, SH3BP4, SHCBP1, SHH, SIAH2, SIRT5, SKP2, SLC1A1, SLC24A3, SLC27A6, SLC30A1, SLC31A2, SLC36A1, SLC39A8, SLC3A2, SLC52A1, SLC6A6, SLC7A1, SLC7A11, SLC7A5, SLC7A6, SLCO4C1, SMAD3, SMARCA1, SMARCA2, SMARCC2, SMC2, SMC4, SMURF1, SNX7, SORT1, SOX11, SOX2, SOX9, SPAG1, SPAG5, SPC25, SPDEF, SPHK1, SQSTM1, SREBF1, SRF, SRGAP2, SSBP2, SSBP3, ST3GAL1, ST6GALNAC5, ST7, STARD5, STAU2, STC1, STC2, STEAP3, STK17A, STOM, STON1, STXBP1, SUGP2, SULF1, SUOX, SUSD4, SYNE2, SYNGR3, SYT1, SYTL2, TACC3, TACSTD2, TAF5, TAGLN, TAP1, TASOR, TBC1D1, TBC1D31, TBC1D8, TCF3, TCF7L1, TCP11L1, TES, TESK2, TFB2M, TGFB2, TGFBI, TGFBR2, TGFBR3, THBD, THOC6, THYN1, TIA1, TIGAR, TJP3, TMEM185B, TMEM40, TMEM43, TMPO, TNFAIP8, TNFRSF10B, TNFRSF10C, TNFRSF11B, TNFRSF12A, TNFRSF21, TOP2A, TOR3A, TP53I3, TPBG, TPX2, TRAF4, TRIAP1, TRIB1, TRIB3, TRIM13, TRIM52, TRMT1, TRMT61A, TROAP, TRPS1, TSKU, TTC4, TTK, TUFT1, TWNK, TXNIP, TXNRD1, UBA5, UBE2C, UBE2G2, UBE2H, UBIAD1, UGDH, UGT1A6, ULBP2, UNKL, UPF1, URB1, UTP14A, UTP25, VAV3, VCL, VCPKMT, VDR, VEGFA, VPS13B, VTCN1, WDHD1, WDR3, WDR33, WDR73, WDR74, WDR76, WIPI1, WNT5A, WRAP53, WWOX, XPC, XRCC1, YRDC, ZFAND5, ZFP36, ZFR, ZMAT3, ZMYM3, ZMYND8, ZNF107, ZNF140, ZNF248, ZNF274, ZNF276, ZNF329, ZNF394, ZNF408, ZNF419, ZNF460, ZNF467, ZNF468, ZNF557, ZNF79, ZNHIT6, ZSCAN18, ZXDC, ZYX

Column: bcr2120-S3.xls-8h_K3-Gene_Name
Genes (853): ABCB6, ABCC2, ABCC3, ABCC4, ABCC6, ABCF2, ABCG1, ABCG2, ABHD4, ACACB, ACKR3, ACOT9, ACSL4, ACTA2, ACTG2, ACTN1, ADCY1, ADCY6, ADCY9, ADD3, ADK, ADORA2B, ADPRM, AEN, AGPAT1, AKAP1, AKAP5, AKIRIN2, AKR1B1, AKR1B10, AKR1C1, AKR1C2, AKR1C3, ALAD, ALDH1A3, ALDH3A1, ALDH6A1, ALMS1, AMPD2, ANK3, ANKMY2, ANKRD11, ANKRD26, ANOS1, ANXA3, AOX1, APAF1, AQP3, AR, ARAP2, AREG, ARHGAP29, ARHGAP32, ARHGDIB, ARID4A, ARL4C, ARMC9, ARMCX1, ARNT, ASB6, ASCL1, ASNS, ASPH, ASPM, ATF2, ATF3, ATP2A2, ATP2A3, ATP2B4, ATRX, ATXN1, BATF, BAZ2B, BBX, BCL2, BHLHE40, BIK, BMAL1, BNIP3L, BOP1, BRCA1, BRCA2, BRCC3, BUB1, BYSL, C14orf132, C3, C3orf52, C6orf62, CA4, CA5B, CA8, CAD, CALCR, CALD1, CAMK2N1, CAMTA1, CAPN2, CASP8, CBFA2T3, CBR3, CCN1, CCN2, CCNA1, CCNE1, CCNG2, CD44, CDC25C, CDC42EP2, CDC42EP3, CDH18, CDK19, CDK20, CDKN1A, CDKN1B, CDKN2C, CEBPB, CEBPD, CEBPG, CEMIP2, CENPC, CENPE, CENPF, CENPQ, CEP170, CERK, CHST5, CHTOP, CLBA1, CLCF1, CLDN1, CLDN3, CLMN, CLN8, CLPB, CNOT8, CNPY2, COA7, COBLL1, COQ7, COTL1, CRELD1, CRIM1, CRISPLD2, CRYZL1, CSAD, CSNK1E, CSNK2A2, CSRP1, CTNND2, CTNS, CTPS1, CTSB, CUL4B, CUTC, CXCL12, CXCR4, CYFIP2, CYP1A1, CYP1B1, CYP4F11, DAB2, DACH1, DAPK3, DBP, DBT, DCAF6, DCPH1, DCTD, DDX21, DEPDC1, DEPTOR, DFFA, DICER1, DIMT1, DIPK1A, DKC1, DLG1, DLG3, DLGAP4, DLGAP5, DLX2, DMAC2L, DMD, DNAJB4, DNAJB6, DNAJC12, DNMBP, DNTTIP2, DOK1, DPH2, DSCAM, DTNA, DUSP1, DUSP14, DUSP2, DUSP3, DUSP4, DUSP5, DZIP3, E2F5, E2F8, EDN1, EFNA1, EFNA3, EGFR, EGR1, EHF, EHHADH, EIF1, EIF2AK1, EIF5, ELAPOR1, ELF2, ELF3, ELF5, ELK4, ELL2, ELL3, ELOVL2, EMP1, ENC1, ENOX2, ENTR1, EPAS1, EPB41L1, EPHA2, EPM2AIP1, EPOR, ERBB3, ERBB4, EREG, ERLIN1, ESPL1, ESR1, ETNK1, ETS2, ETV5, EXOSC2, F2RL1, FADS3, FAM13A, FAM168A, FAM234B, FAM86B1, FAS, FASTKD2, FBXL5, FECH, FERMT1, FERMT2, FGF13, FGFR2, FHL2, FIG4, FJX1, FKBP5, FLNA, FLRT3, FNDC3B, FOSL1, FOSL2, FOXN3, FTH1, FTO, FZD2, FZD7, GABPB2, GADD45A, GADD45B, GAL, GALNT10, GAS2L1, GBP1, GBP2, GCA, GCFC2, GCLC, GCLM, GDF15, GFRA1, GHR, GLCE, GLUD2, GNAL, GOLGB1, GOSR2, GPATCH2L, GPC1, GPER1, GPR107, GPR137B, GPR87, GPRC5A, GPX2, GREB1, GTSE1, GULP1, GYG2, H1-0, H1-10, H2AC11, H2AC13, H2AC17, H2AC6, H2AJ, H2AZ2, H2BC21, H3C10, H3C4, H3C6, H4C14, HBEGF, HBP1, HEATR1, HEMK2, HES1, HEXIM1, HEY2, HK2, HLF, HMMR, HMOX1, HNRNPH2, HOXC6, HPCAL1, HSPB8, HSPBAP1, HTATIP2, ID2, IER3, IER5, IFIH1, IFITM1, IFNGR1, IFT74, IFT81, IGFBP5, IGSF3, IL15RA, IL1R1, IL6R, ILRUN, INHBB, INPP1, IPO7, IRS2, ITPKC, ITPR1, ITPR2, ITPRID2, JAG1, JAK2, JUN, JUNB, KANK1, KAT6B, KATNB1, KBTBD4, KCNJ8, KCTD13, KHNYN, KIAA0513, KIAA0586, KIF11, KIF18A, KIF20A, KIF20B, KIT, KITLG, KLC1, KLF11, KLF4, KLF6, KLF7, KLHL18, KLHL21, KRT16, KRT17, KRT23, KRT7, KYNU, L1CAM, LAD1, LAMC1, LCP1, LDLRAD4, LHX6, LIF, LIG3, LMCD1, LMNB1, LMO3, LONRF3, LOXL1, LOXL2, LPP, LRBA, LRFN4, LRP8, LTBP1, LTN1, LY6G5C, LZTR1, MACF1, MAFB, MAFF, MAFG, MAK16, MALL, MAN1A1, MANSC1, MAP1B, MAP2K6, MAP3K14, MAPK10, MAPRE2, MARCKS, MAT2A, MBD5, MDC1, ME1, MECOM, MEF2B, MEGF9, METTL1, MGLL, MID1, MKI67, MLLT11, MMP16, MMUT, MOCOS, MPHOSPH9, MPP3, MPPE1, MPPED2, MPZL2, MRPS14, MSRB2, MSX1, MTCL1, MTF1, MTMR2, MTSS1, MTUS1, MVD, MXI1, MYB, MYC, MYCBP2, MYH9, MYO1E, MYO6, MYRIP, NAGPA, NAMPT, NASP, NAT1, NAV2, NBEA, NBR1, NCAM2, NCOA2, NDC80, NDRG1, NDUFAF4, NECTIN3, NEDD9, NEMF, NFE2L1, NFIB, NFRKB, NGLY1, NIP7, NIPBL, NIPSNAP3B, NKTR, NLE1, NOAZFP, NOC3L, NOL6, NOL9, NOLC1, NOP16, NOP56, NPC1, NPEPPS, NR2F2, NRP1, NUAK1, NUFIP1, NUP42, NUP98, NXT1, OSGIN1, OVOL2, P2RY6, PABPN1, PAK1IP1, PALMD, PARP12, PARP8, PASK, PATZ1, PAWR, PBX1, PCDH9, PCM1, PCOLCE2, PDCD4, PDE3B, PDGFRL, PDLIM5, PDLIM7, PDSS1, PDZRN3, PEA15, PEG10, PEX5, PFKFB3, PGR, PHF21A, PHLDA1, PHLDA2, PI4K2A, PIK3R1, PIM1, PITPNB, PKIA, PKP4, PLAGL1, PLAUR, PLCB4, PLCE1, PLCH1, PLCL1, PLEKHA5, PLEKHO1, PLIN3, PMAIP1, PMP22, PNN, POLR1C, POLR3D, POLR3E, POLR3G, POP1, POPDC3, POT1, PPAN, PPARG, PPIF, PPM1A, PPM1B, PPM1H, PPP1R15A, PPP1R3C, PPP3CB, PPRC1, PRIM2, PRKAG2, PRKAR1B, PRLR, PRMT2, PRNP, PRP4K, PRUNE2, PSRC1, PTBP2, PTEN, PTGER2, PTGER4, PTP4A3, PTPRE, PTRH2, PUM3, PUS1, PUS3, PVR, PWP1, PWP2, PXDC1, QKI, RAB26, RAB29, RAB30, RAB32, RABGGTB, RAD51AP1, RAP2C, RASA3, RASGRP1, RB1, RBBP6, RBL2, RBM38, RBM4, RBMS1, RCAN1, RECQL, REEP1, RET, RGCC, RGS16, RGS20, RHOB, RIMS2, RIPK1, RIPK4, RIT1, RLN2, RND1, RNF114, RNF126, RNF19B, RPGR, RPP25, RPP40, RPS6KA5, RRP1, RRP12, RRP1B, RRP9, RRS1, RSF1, RSL1D1, RSRP1, RTN2, RUNDC3B, RWDD2A, RXYLT1, SALL2, SAMD4A, SAP30, SAT1, SATB1, SAXO6, SCG5, SCHIP1, SEMA3D, SEMA3F, SENP7, SERTAD2, SGCG, SGK1, SGK3, SGSM2, SH2D3A, SH3TC1, SHCBP1, SHH, SHROOM2, SIAH2, SINHCAF, SLC11A2, SLC12A5, SLC15A2, SLC16A1, SLC1A1, SLC22A4, SLC24A3, SLC25A15, SLC25A28, SLC27A6, SLC29A3, SLC2A1, SLC30A1, SLC35F2, SLC35F5, SLC36A1, SLC39A8, SLC3A2, SLC4A7, SLC6A14, SLC6A6, SLC7A1, SLC7A11, SLC7A5, SMAD3, SMARCA1, SMARCA2, SMC4, SMCHD1, SMCO4, SMN1, SMURF1, SMYD5, SNX5, SOAT1, SOCS2, SORL1, SORT1, SOS2, SOWAHC, SOX12, SOX2, SOX3, SP110, SPAG5, SPATA7, SPC25, SPDEF, SPMAP2, SPOP, SQSTM1, SREBF1, SRF, SRSF11, SRSF7, SSBP2, ST3GAL1, ST6GALNAC5, STAG2, STAT4, STAU2, STBD1, STK17A, STK32B, STON1, STX3, SUGP2, SULF1, SUN1, SUOX, SUSD4, SYNCRIP, SYNE2, SYT1, SYT17, TACC2, TACSTD2, TAGLN, TAP2, TASOR2, TCEAL1, TCF7L1, TCF7L2, TERF2, TES, TESK2, TFAP2A, TFB2M, TFPI, TFRC, TGFA, TGFB2, TGFBI, TGFBR2, THBD, THYN1, TIA1, TIMP3, TIPARP, TJP3, TLCD3A, TLR2, TMEM41B, TMEM43, TMPRSS2, TNFAIP8, TNFRSF11B, TNFRSF12A, TNFRSF21, TOB1, TOMM34, TOP2A, TOP2B, TOR1B, TOX3, TP53BP1, TPBG, TPM4, TPRA1, TPST2, TRAF3, TRAPPC2, TRIB1, TRIB3, TRIM13, TRIM2, TRIM52, TRIO, TRMT1, TRMT61A, TSC22D3, TSEN2, TSKU, TSPYL4, TTC17, TTC4, TTK, TTLL4, TUFT1, TWNK, TXNIP, TXNRD1, UBA5, UBB, UBE2G2, UBIAD1, UCHL1, UCK2, UGDH, UGT1A6, UGT2B15, ULBP2, UNKL, UPP1, URB2, USE1, UTP14A, UTP25, VAMP4, VAV3, VCL, VDR, VEGFA, VPS13B, WASF1, WDHD1, WDR12, WDR3, WDR55, WDR74, WIPF1, WIPI1, WNT5A, WTAP, WWTR1, XBP1, YRDC, ZBTB10, ZC3HAV1, ZFAND5, ZFP36, ZHX2, ZMYM3, ZMYND8, ZNF107, ZNF202, ZNF239, ZNF365, ZNF419, ZNF444, ZNF467, ZNF473, ZNF512B, ZNF532, ZNF593, ZNF711, ZXDC, ZYX

Column: bcr2120-S3.xls-ER_siRNA_Diamide-Gene_Name
Genes (247): ABCE1, ABCG1, ABCG2, ACSL1, AKAP5, AKR1B10, AKR1C1, AKR1C2, ALDH1A3, ALDH3A1, ANK3, ANKMY2, ANXA1, ANXA9, APBB2, AQP3, AREG, ARG2, ARMCX1, ARRB1, ASB9, ASPH, ATF2, ATP8A1, ATXN1, BCL2L1, BCL3, BCL6, BLNK, BRAF, BTG2, C6orf62, CAB39L, CALML5, CCNG2, CD44, CD59, CDC14B, CEP170, CERS4, CLDN1, CLEC7A, CLMN, CNOT8, CTNNA3, CTNND2, CUL4B, CXCR4, CYBRD1, CYFIP2, CYP1A1, CYP1B1, CYP4B1, CYP4F11, DAB2, DBP, DCAF6, DDIT4, DESI2, DHRS2, DIAPH2, DIO1, DKC1, DPYD, DUSP10, EFEMP1, EGR1, EGR3, EHF, ELF5, ERBB4, EVL, EXOSC2, F2RL1, FADS3, FAM13A, FAM216A, FAM86B1, FECH, FERMT1, FHIT, FHL2, FJX1, FMO5, FOXC1, FOXN3, FTH1, GAL, GALK2, GCLM, GPC1, GPER1, GRB14, H4C14, HBP1, HCAR3, HCFC1R1, HMGCS2, HMOX1, HNRNPA1, HSD17B11, IDS, IGF2BP2, IGFBP3, IGFBP5, ING4, KCNJ8, KLHL24, KMO, KRT17, LIF, LIMA1, LIMD1, LMO3, LPCAT3, LRP8, LXN, LYN, MAF, MAGED4, MALL, MAOA, MAP2K6, MAPK10, ME1, MECOM, MED12, METTL1, MGLL, MID1, MINDY1, MLF1, MOCOS, MPPED2, MR1, MUC1, N4BP2L1, NCAM2, NDRG2, NECAB2, NOL6, NOP16, NR1D2, NREP, NUDT13, NUDT6, NUMA1, OGA, OGT, OLFML3, OVOL2, PAPSS2, PARP8, PBX1, PCCA, PCDH9, PCOLCE2, PDCD4, PDE8B, PGM3, PHLDA1, PIK3R1, PMP22, PNRC1, POLR1G, PPIF, PPP1R3C, PPP2R2B, PSCA, PWP2, PYCR3, PZP, QKI, QPRT, RAB17, RAB26, RAB29, RAB31, RABGAP1L, RAD51B, RALGPS1, RBL2, RFX5, RNASE4, RND1, RPP40, RRP12, RRP9, RRS1, RUNDC3B, RWDD2A, SATB1, SEC14L1, SEMA3D, SEMA5A, SHH, SLC16A1, SLC25A15, SLC27A2, SLC35F2, SLC36A1, SLC3A2, SLC7A11, SLC7A5, SLIT1, SMARCA2, SNAP23, SOCS2, SOX9, SPHK1, SREBF1, SSBP2, ST6GALNAC5, STC2, STON1, STS, SUOX, TBX3, TCF7L1, TESK2, TFB2M, TGFBR3, THBD, THBS1, THOC6, TJP3, TNFRSF21, TNFSF10, TPK1, TRAF3, TRIM52, TRMT1, TSC22D3, TXNIP, TXNRD1, UGDH, UGT1A6, UNG, URB2, VAV3, VIPR1, VLDLR, VPS13B, VPS13C, WDR3, XRCC1, ZNF467

Column: bcr2120-S3.xls-ER_siRNA_H2O2-Gene_Name
Genes (536): ABCB6, ABCC1, ABCE1, ABCG1, ABCG2, ABHD4, ACOX1, ACTA2, ADGRG1, AEN, AFG2B, AGO2, AIRIM, AK2, AKAP5, AKIRIN2, AKR1B10, AKR1C1, AKR1C2, ALDH1A3, ALDH3A1, ALDH3A2, ALG13, ANGEL2, ANK3, ANKMY2, ANKRA2, ANP32E, ANXA9, APP, AQP3, ARAP2, AREG, ARL4D, ARRB1, ASB9, ASNS, ASPH, ASPM, ATF2, ATF3, ATP8A1, ATXN1, AURKA, AURKB, B4GALT4, BAX, BCL11B, BCL3, BRAP, BRIX1, BTG2, BUB1, BYSL, C1orf54, C6orf62, CAB39L, CABYR, CALCR, CALD1, CALML5, CAP2, CASP8, CBR3, CCDC170, CCNA2, CCNB1, CCNB2, CDC14B, CDC20, CDC25C, CDC27, CDCA3, CDK14, CDKN1A, CDKN2C, CDKN3, CENPA, CENPE, CENPF, CERS4, CHST1, CLCF1, CLDN1, CLEC7A, CPM, CRAT, CRIM1, CSGALNACT1, CSNK1A1, CTDSPL, CTNND2, CXCL12, CXCR4, CYP1A1, CYP1B1, CYP2J2, CYP4B1, CYP4F11, DAB2, DBP, DDI2, DDX18, DDX21, DEPDC1, DESI2, DIAPH2, DIO1, DIP2C, DLC1, DLGAP5, DLX2, DNAJB4, DNTTIP2, DPYD, DPYSL2, DSCAM, DUSP10, DUSP3, DUSP4, DUSP5, DYRK2, ECI2, EDN1, EFEMP1, EGFR, EGR1, EGR3, EHF, ELAPOR1, ELF5, ELL2, ELL3, ELOVL2, ERBB4, ERCC8, ERO1A, ESPL1, ESR1, ETS2, EVL, F2RL1, F8, FADS3, FAM13A, FAM86B1, FAS, FDXR, FECH, FGFR2, FHIT, FHL1, FHL2, FIG4, FJX1, FLVCR2, FOSL1, FOXC1, FOXN3, FTH1, GABPB2, GADD45A, GADD45G, GAL, GALK2, GALNT12, GCLC, GCLM, GDF15, GFPT2, GFRA1, GHR, GLS, GLS2, GPC1, GPER1, GPR87, GPX2, GRB14, GTPBP4, GTSE1, H2AC6, H2BC5, H3C10, H3C2, H3C4, H4C14, HCAR3, HCFC1R1, HMGCS2, HMMR, HMOX1, HNRNPD, HOXB7, HOXC6, HSD17B11, HYAL2, ICOSLG, IDS, IER3, IER5, IFRD1, IGFBP3, IGFBP5, IL15RA, INPP1, INPP5J, IP6K2, IPO7, ISG20, JAK2, KCNJ8, KCNMB4, KCTD13, KHDC4, KIF14, KIF15, KIF18A, KIF20A, KIF2C, KIF4A, KLF4, KLHL18, KLHL21, KLHL24, KMO, KRT17, LDLRAD4, LIF, LIMD1, LMO3, LPCAT3, LRBA, LRFN4, LRP12, LRP8, LTBP1, LXN, MAFF, MAFG, MAK16, MALL, MAOA, MAP2K3, MAP2K6, MAP3K1, MAP3K14, MAP3K9, MARCKS, MCAM, MDM2, ME1, MECOM, MED12, MEF2B, METTL1, METTL3, MID1, MINDY1, MIS18BP1, MITF, MKI67, MMP15, MOCOS, MPDZ, MPPED2, MPZL2, MRPS14, MSX1, MT1F, MT1G, MT1H, MT1X, MT2A, MTCL1, MTMR2, MUC1, MXD3, MYB, MYO19, MYRIP, NCAM2, NDC80, NDUFAF4, NEDD9, NEK1, NEK2, NME7, NOC3L, NOL6, NOP16, NPY1R, NQO1, NR2F2, NREP, NSMF, NUAK1, NUFIP1, NUMA1, NUSAP1, OASL, OGA, OGT, OLFML3, OSGEPL1, OSGIN1, OSTM1, OVOL2, PALMD, PANX1, PARP12, PARP8, PBX1, PCDH9, PCOLCE2, PDCD11, PDCD4, PDE3B, PDE4DIP, PDSS1, PDZK1, PEG10, PGM3, PHF21A, PHLDA1, PHLDA2, PHLDA3, PI4K2A, PIK3R1, PIM1, PIMREG, PLCG2, PLCH1, PLK1, PLK2, PLK3, PLK4, PMAIP1, PMCH, PMEPA1, PMP22, PNKP, POFUT2, POLD1, POLR1B, POLR1G, PPIF, PPP1R3C, PPP2R2B, PRKAB1, PRKAG2, PRKX, PSCA, PSIP1, PSRC1, PTGES, PTP4A1, PTPRE, PTTG1, PUS1, PUS3, PWP2, PZP, QKI, RAB17, RAB26, RAB29, RABGAP1L, RABGGTB, RAD51B, RALGPS1, RAP2B, RBL2, RBM12, RBM14, RBMS1, RCN1, REEP1, RFC4, RGCC, RGS20, RHBDF2, RHOBTB3, RIMS2, RIT1, RNASE4, RND1, RPL35, RPP40, RRP12, RRP15, RRP9, RRS1, RUNDC3B, RWDD2A, RXYLT1, SAP30, SATB1, SAYSD1, SDC2, SEC14L1, SEMA3D, SEMA5A, SERPINB5, SERPINE1, SERTAD2, SESN1, SFN, SGCE, SGK1, SH3GLB1, SH3TC1, SHH, SKP2, SLC11A2, SLC12A7, SLC24A3, SLC25A15, SLC35F2, SLC36A1, SLC39A8, SLC3A2, SLC52A1, SLC7A1, SLC7A11, SLC7A5, SLCO4C1, SLIT1, SLK, SMARCA2, SMURF1, SOS2, SOX2, SOX9, SPAG5, SPHK1, SPRY4, SQSTM1, SREBF1, SRSF5, SSBP2, ST3GAL1, ST6GALNAC5, STAU2, STC1, STON1, STS, SULF1, SUOX, SUSD4, SYNGR1, SYT1, TACC3, TAP1, TASOR2, TBC1D5, TBX3, TCF7L1, TES, TESK2, TFAP2B, TFAP2C, TFB2M, TGFBR3, THBD, THBS1, THOC6, THYN1, TIGAR, TJP3, TLR2, TM2D1, TMEM40, TNFAIP8, TNFRSF10B, TNFRSF10C, TNFRSF21, TNFSF10, TNFSF15, TNFSF9, TOP2A, TPK1, TPX2, TRAK1, TRIB1, TRIM13, TRIM52, TRMT1, TRMT61A, TROAP, TSC22D3, TSEN2, TSKU, TTC17, TTK, TUBA4A, TVP23B, TWNK, TXNIP, TXNRD1, U2SURP, UBIAD1, UCHL1, UGDH, UGGT2, UGT1A6, UNG, UNKL, UPP1, URB1, URB2, UTP25, VAV3, VGLL1, VIPR1, VPS13B, VPS13C, VTCN1, WDR19, WDR3, WDR43, WIPI1, WNT5A, WRAP53, WWOX, XRCC1, YRDC, ZFP36, ZMYND8, ZNF174, ZNF419, ZNF467, ZNF468, ZNF518A, ZNF74, ZPR1

Column: bcr2120-S3.xls-ER_siRNA_K3-Gene_Name
Genes (1096): ABCB6, ABCC1, ABCC3, ABCC5, ABCD3, ABCF2, ABCG1, ABCG2, ABHD4, ABLIM1, ADCY9, ADD3, ADM, ADORA2B, ADPRM, AEN, AFG2B, AGK, AGO2, AIRIM, AK2, AKAP17A, AKAP5, AKIRIN2, AKR1B10, AKR1C1, AKR1C2, AKR1C3, ALAD, ALDH1A3, ALDH3A1, ALDH3A2, ALDH4A1, ALDH6A1, ALG13, AMPD2, ANK3, ANKMY2, ANKRD11, ANKRD26, ANP32E, ANXA1, ANXA9, APBB2, APOBEC3B, APP, AQP3, ARAP2, ARC, AREG, ARHGAP29, ARID5B, ARK2N, ARL6IP5, ARMC9, ARMCX1, ARNT, ARSJ, ASB6, ASB9, ASCL1, ASNS, ASPH, ASPM, ASTN2, ATF2, ATF3, ATM, ATP2A2, ATP2A3, ATP5IF1, ATP8A1, ATXN1, AUNIP, AURKA, AUTS2, AXIN1, AZIN1, B4GALT4, BATF, BAZ2B, BBOF1, BCAP29, BCL10, BCL2L1, BHLHE40, BIK, BIRC5, BLNK, BMAL1, BNIP1, BOP1, BRCC3, BRD4, BRF2, BRIP1, BRIX1, BTG3, BUB1, BUB1B, BYSL, C11orf24, C14orf132, C1GALT1C1, C1orf54, C3, C3orf52, CA12, CAB39L, CABYR, CADM1, CALCR, CALML4, CALML5, CAMSAP1, CAMTA1, CAP2, CAPG, CARF, CARS1, CASP6, CASP8, CBFA2T3, CBR3, CCDC170, CCN1, CCN2, CCNA1, CCNA2, CCNB2, CCND3, CCNG2, CD24, CD44, CD55, CDC25C, CDC42EP2, CDC42EP3, CDC42EP4, CDCA3, CDH18, CDK14, CDK19, CDK2, CDK20, CDK5, CDK7, CDKN1A, CDKN2C, CDKN2D, CEBPB, CEBPD, CEBPG, CEMIP2, CENPA, CENPC, CENPE, CENPF, CENPI, CEP350, CEP43, CERK, CERS4, CETN3, CHMP1B, CHORDC1, CHPT1, CHST1, CHST12, CHST5, CKAP2, CLCA2, CLCF1, CLDN1, CLDN3, CLDND1, CLK3, CLN3, CLN8, CNOT8, CNPY2, COA7, COBLL1, COMMD3, COPS2, COQ8A, CPM, CPT2, CRAT, CRELD1, CRIM1, CRLF3, CRYZL1, CSGALNACT1, CSGALNACT2, CSNK1A1, CSNK1E, CSTA, CTDSP1, CTDSPL, CTNND2, CTSV, CUL4B, CUTC, CX3CL1, CXCR4, CYBRD1, CYFIP2, CYLD, CYP1A1, CYP1B1, CYP2R1, CYP4B1, CYP4F11, DAB2, DAPK1, DBP, DCAF6, DCPH1, DCTD, DDAH1, DDAH2, DDIT3, DDX10, DDX18, DDX21, DEPDC1, DESI1, DESI2, DGCR8, DHFR, DIO1, DIP2C, DKC1, DLG1, DLG3, DLGAP5, DLX2, DMD, DMXL1, DNAJB1, DNAJB4, DNAJB6, DNAJB9, DNAJC12, DNAJC2, DNMBP, DNTTIP2, DOLK, DPH2, DPYD, DRC8, DSN1, DTNA, DUSP1, DUSP14, DUSP2, DUSP3, DUSP4, DUSP5, DUSP6, DYRK2, DZIP3, E2F5, E2F6, E2F8, ECI2, EDN1, EFEMP1, EFNA1, EFNA3, EFNB2, EFNB3, EGFR, EGR1, EGR3, EHF, EIF1, EIF1AX, EIF3J, EIF5, ELAPOR1, ELF4, ELF5, ELK4, ELL2, ELL3, ELOVL2, EMP1, ENC1, EPHA2, EPHA4, EPN3, EPOR, EPS8L1, ERBB3, ERBB4, ERO1A, ESPL1, ESR1, ETS2, ETV5, F2RL1, F3, FADS1, FAM13A, FAM86B1, FAS, FBXO3, FECH, FFAR2, FGF13, FGFR2, FHIT, FHL1, FHL2, FJX1, FKBP1B, FMO5, FOLR1, FOS, FOSL1, FOSL2, FOXC1, FOXN3, FOXO1, FRAT1, FST, FTH1, FUT3, FUT4, FUT8, FZD1, FZD2, FZD7, GABARAPL1, GABPB2, GAD1, GADD45A, GADD45B, GADD45G, GAL, GALK2, GALNT12, GAS2L1, GATM, GCFC2, GCLC, GCLM, GDF15, GDPD3, GEM, GET1, GFPT2, GFRA1, GHR, GLCE, GLT8D1, GLUD2, GM2A, GMPR2, GNA13, GNL2, GNMT, GPATCH2L, GPC1, GPER1, GPR137B, GPR19, GPR87, GPRC5A, GPX2, GRB14, GRPEL1, GTPBP4, GTSE1, GYG2, H1-0, H1-10, H2AC11, H2AC17, H2AC6, H2AJ, H2BC21, H2BC5, H2BC9, H3C10, H3C6, H4C14, HBEGF, HCAR3, HCFC1R1, HCFC2, HDAC4, HEATR1, HEMK2, HEXIM1, HIBCH, HK2, HMGCR, HMGCS1, HMGCS2, HMMR, HMOX1, HNRNPA1, HNRNPH2, HNRNPH3, HOXB7, HOXC6, HPCAL1, HS2ST1, HSD17B11, HSPA13, HSPA1A, HSPA1B, HSPA4L, HSPA6, HSPB8, HSPBAP1, HSPH1, ICOSLG, ID2, IDS, IER3, IER5, IFIH1, IFITM1, IFNGR1, IFRD1, IFT74, IFT81, IGF1R, IGFBP3, IGFBP5, IGSF3, IL15RA, IL1R1, IL6R, ING4, INPP1, IPO7, IQCB1, IRS2, ISG15, ISG20, ISOC1, ITGB6, ITPKB, ITPR1, ITPR2, ITPRID2, JADE1, JAG1, JAK2, JMJD6, JUN, JUNB, KANK1, KAT6B, KBTBD4, KCNJ8, KCTD13, KCTD5, KDM6B, KHDC4, KHDRBS1, KIF11, KIF15, KIF18A, KIF20A, KIF22, KIF23, KIF3C, KIF4A, KITLG, KLC1, KLF10, KLF11, KLF3, KLF4, KLF6, KLHL21, KLHL22, KMO, KNTC1, KPNA4, KRT16, KRT17, KYNU, LAD1, LAMB1, LARP4, LDLR, LDLRAD4, LGALS3BP, LGALS8, LHX2, LIF, LIMA1, LIMD1, LIMK2, LIPG, LMCD1, LMO3, LONRF3, LPIN1, LRBA, LRFN4, LRP12, LRP8, LRRC1, LSM14A, LTBP1, LY6G5C, LYN, LYPD1, LYST, MACROH2A1, MAFB, MAFF, MAFG, MAK16, MALL, MANF, MANSC1, MAOA, MAP1B, MAP1LC3B, MAP2, MAP2K3, MAP2K6, MAP3K1, MAP3K14, MAPK10, MAPK6, MAPRE2, MARCKS, MCAM, MCC, MCF2L, MDM2, ME1, MECOM, MED16, MEF2B, MEIS2, MELK, METTL1, MGA, MGAT2, MGLL, MID1, MINDY1, MKI67, MLF1, MOCOS, MPHOSPH9, MPPED2, MRPS12, MRPS14, MSH2, MSX1, MT1F, MT1X, MT2A, MTCL1, MTF1, MTHFD2, MTMR2, MTPAP, MTRR, MTSS1, MTUS1, MUC1, MVD, MXD1, MXD3, MXI1, MYB, MYC, MYCN, MYH10, MYO10, MYRIP, NAIP, NAMPT, NASP, NAT1, NBEAL2, NBR1, NCAM2, NCAPD3, NCOA1, NCOA2, NDC80, NDRG1, NDRG2, NDUFAF4, NECAB2, NEDD9, NEK1, NEK2, NET1, NFE2L2, NFIB, NFIL3, NFRKB, NINJ1, NIP7, NKRF, NKX3-1, NLE1, NME7, NMRK1, NOC3L, NOL6, NOL8, NOLC1, NOP16, NPC1, NPY1R, NR2F2, NR4A1, NRBP1, NREP, NRP1, NSL1, NSMCE4A, NSMF, NUAK1, NUDT3, NUDT6, NUFIP1, NUMA1, NUP153, NUP58, NUSAP1, OBSL1, OGA, OIP5, OLFML3, OSER1, OSGEPL1, OSGIN1, OSGIN2, OSMR, OSR2, OVOL2, P2RY6, PAK1IP1, PALMD, PARP8, PATZ1, PAWR, PBX1, PBXIP1, PCDH9, PCLAF, PCOLCE2, PCSK6, PCYOX1, PDCD11, PDCD2, PDCD4, PDE3B, PDE4DIP, PDLIM5, PDZK1, PDZRN3, PELO, PEX11A, PEX5, PGAP1, PGM3, PHLDA1, PHLDA2, PICALM, PIGB, PIGL, PIGV, PIK3R1, PIM1, PIN4, PKIA, PLAGL1, PLAUR, PLCB4, PLCH1, PLCL1, PLCXD1, PLEK2, PLEKHA5, PLK2, PLK3, PLK4, PLLP, PLPP1, PLPPR4, PMAIP1, PMP22, PNN, POFUT2, POGLUT2, POLR1C, POLR1G, POLR3D, POP1, POPDC3, POT1, PPAT, PPIF, PPM1H, PPME1, PPOX, PPP1R15A, PPP1R3C, PPP2R2B, PPP2R5C, PPP2R5D, PPP3R1, PPRC1, PQBP1, PRELID3A, PRIM2, PRKAB1, PRKAG2, PRKAR2B, PRKD2, PRMT2, PRNP, PRR3, PRR5, PRRC2C, PRSS8, PSCA, PSRC1, PTEN, PTGER4, PTP4A1, PTPN13, PTPRE, PTRH2, PUM3, PUS1, PVR, PWP1, PWP2, PXDC1, PXMP4, PYCR3, PZP, QKI, QTRT2, RAB26, RAB27B, RAB29, RAB32, RAB4A, RABGAP1L, RABGGTB, RAD51B, RAI14, RALGPS1, RAMP1, RAP2B, RASSF1, RASSF3, RBBP6, RBL2, RBM12, RBM38, RBMS1, RCN1, RECQL, REEP1, REEP5, REL, RFC4, RFX5, RGCC, RGS16, RGS2, RGS20, RHOB, RHOBTB3, RIOK3, RIPK4, RIT1, RMND1, RNASE4, RNASET2, RND1, RNF114, RNF126, RNF216, RNF44, RPGR, RPL35, RPL37A, RPP40, RPS6KA5, RRP1, RRP12, RRP15, RRP1B, RRP7A, RRP9, RRS1, RSL1D1, RUNDC3B, RWDD2A, RXYLT1, S100P, SALL2, SAP30, SAT1, SATB1, SAXO6, SCARB2, SDC2, SEC14L2, SEH1L, SEMA3D, SEMA3F, SEMA5A, SENP5, SERPINB1, SERPINB8, SERPINE1, SERPINE2, SERTAD2, SETD4, SF3B3, SFN, SFPQ, SGCE, SGK1, SGK3, SGPP1, SH2D3A, SH3TC1, SHB, SHH, SHMT1, SHROOM2, SINHCAF, SIVA1, SKAP2, SKP2, SLC11A2, SLC12A2, SLC12A7, SLC15A2, SLC16A1, SLC16A5, SLC25A12, SLC25A15, SLC25A17, SLC25A28, SLC25A32, SLC27A6, SLC2A1, SLC30A1, SLC31A2, SLC35D1, SLC35F2, SLC36A1, SLC39A14, SLC39A8, SLC3A2, SLC4A7, SLC6A6, SLC7A1, SLC7A11, SLC7A5, SLIT1, SMAD3, SMAD6, SMARCA2, SMARCC2, SMARCE1, SMCO4, SMN1, SMOX, SMPD1, SMPDL3A, SMURF1, SMYD5, SNAI1, SNAP23, SNAPC4, SOCS2, SOS2, SOX12, SOX2, SOX3, SPAG5, SPC25, SPDEF, SPOP, SPRY4, SPSB1, SQSTM1, SREBF1, SRGAP2, SRRT, SRSF7, SSBP2, SSBP3, SSX2IP, ST3GAL1, ST6GALNAC2, ST6GALNAC5, ST7, STARD13, STAT4, STC2, STK17A, STK32B, STK38, STOM, STON1, STS, STX1A, STX3, SUCO, SULF1, SUOX, SUPV3L1, SUSD4, SYNGR1, SYNJ2BP, SYT1, SYTL2, TACC1, TACC3, TAF1A, TAF6L, TAGLN, TARS2, TASOR2, TBC1D5, TBX3, TCF3, TCF7L1, TCOF1, TECR, TES, TESK2, TFAP2A, TFAP2B, TFB2M, TFPI, TGDS, TGFA, TGFBI, THAP10, THBD, THBS1, THUMPD2, THYN1, TIMP3, TIPARP, TJP3, TLCD3A, TM4SF1, TM7SF2, TM7SF3, TMED5, TMEFF1, TMEM14A, TMEM187, TMEM40, TMEM41B, TNFAIP8, TNFRSF10B, TNFRSF12A, TNFRSF1A, TNFRSF21, TNFSF10, TNFSF15, TNFSF9, TOP2A, TOX3, TPBG, TPK1, TPST2, TPX2, TRAF3, TRAF5, TRAFD1, TRAK2, TRIB1, TRIB3, TRIM13, TRIM52, TRIO, TRMT1, TRMT61A, TSC22D2, TSC22D3, TSEN2, TSKU, TSPAN12, TSPAN4, TSPYL4, TTC17, TTK, TTLL5, TUFT1, TWNK, TWSG1, TXLNG, TXNIP, TXNL4B, TXNRD1, UBA5, UBE2G2, UBIAD1, UBR7, UBXN8, UCHL1, UCK2, UGDH, UGT1A6, UNG, UNKL, UPF1, UPK1A, UPP1, URB2, USE1, USP3, USP34, UST, UTP14A, UTP20, UTP25, UTP3, VAV3, VDR, VEGFA, VGLL1, VIM, VIPR1, VPS13B, VTCN1, WASHC3, WDR12, WDR3, WDR33, WDR43, WNT5A, WRAP53, WWTR1, XRCC1, YAP1, YARS1, YIPF6, YLPM1, YRDC, ZBTB14, ZC3HAV1, ZFAND5, ZFP36, ZFP36L1, ZFP36L2, ZFYVE26, ZHX2, ZMYM3, ZMYM5, ZNF165, ZNF174, ZNF195, ZNF202, ZNF239, ZNF248, ZNF26, ZNF263, ZNF274, ZNF33B, ZNF354A, ZNF419, ZNF444, ZNF467, ZNF473, ZNF480, ZNF512B, ZNF532, ZNF552, ZNF593, ZNF688, ZNHIT6, ZPR1, ZSCAN16, ZYX
